Source: Rummagene, which extracts columns of genes from supplementary tables. Genes are given as human symbols even where the study used another organism, and not in the table's order.

Genes (8): CXCL1 CXCL2 CXCL3 CXCL5 IL13 IL6 TBX21 TNF
Column: 284_2022_3102_MOESM7_ESM.docx-0-Genes
Caption: Supplementary file7 (DOCX 67 KB)

Paper: PMC9734344
